Paper: PMC8103593
Gene lists read by software from the paper's tables and supplementary files (Rummagene). Names were converted to human gene symbols, whatever the organism studied; row order is not kept.

Column: 13023_2021_Article_1839.nxml--Disease_gene
Caption: scientific insights during Phase I of the UDN. During this period, 239 variants in **1**  UDN MOSC diagnoses and gene discoveriesEBF3NACC1CACNA1AATP5F1DTBX2IRF2BPLNR5A1COG4TONSLWDR37ACOX1TOMM70*CDK19*YPEL3BICRACOPB2RNF2
Genes (15): BICRA EBF3 ACOX1 YPEL3 NR5A1 IRF2BPL ATP5F1D COPB2 RNF2 CACNA1A COG4 TONSL TBX2 WDR37 NACC1
